Paper: PMC6085168
Source: Rummagene, which extracts columns of genes from supplementary tables. Genes are given as human symbols even where the study used another organism, and not in the table's order.

Column: v1.xml-Table_2-Stage
Genes (7): SEMA3A TAC3 TACR3 NSMF SPRY4 HS6ST1 WDR11
